Paper: PMC11200287
Source: Rummagene, which extracts columns of genes from supplementary tables. Genes are given as human symbols even where the study used another organism, and not in the table's order.

Column: mmc2.xlsx-Table_S5-Unnamed_1
Genes (5): F2, F7, ATP5PF, F3, F5
